Source: Rummagene, which extracts columns of genes from supplementary tables. Genes are given as human symbols even where the study used another organism, and not in the table's order.

Genes (13): BCL2 CCL2 CXCL12 CDK4 CDC42 VEGFA ANXA2 G6PD EGFR RUNX1 ATG3 CXCR4 AKT1
Column: v1.xml-Table_1-Name_of_target

Paper: PMC8606619
